Gene lists read by software from the paper's tables and supplementary files (Rummagene). Names were converted to human gene symbols, whatever the organism studied; row order is not kept.

Genes (426): ABCD2, ABI3, ACOD1, ACSL5, ADA2, ADAMDEC1, ADGRE1, ADGRG5, AIF1, AKAP5, ANKRD22, ANO9, AOAH, APBB1IP, APOBEC3H, APOL1, APOL3, APOL4, APOL6, ARHGAP25, ARHGAP30, ARHGAP9, ARRDC5, ASCL2, ASMT, ATP1A3, BATF, BCL11B, BCL2L14, BICDL1, BIN2, BTLA, BTNL8, C11orf21, C16orf54, C1QA, C1QB, C1QC, C1orf162, C2, C3AR1, CALHM6, CARD11, CARMIL2, CASP5, CCDC69, CCDC88C, CCL25, CCL3, CCL4, CCL4L2, CCL5, CCL8, CCR2, CCR5, CCR8, CCRL2, CD163, CD2, CD200R1, CD226, CD244, CD247, CD27, CD274, CD300LF, CD37, CD38, CD3D, CD3E, CD3G, CD4, CD48, CD5, CD52, CD53, CD5L, CD6, CD69, CD7, CD72, CD74, CD79A, CD80, CD84, CD86, CD8A, CD8B, CD8B2, CD96, CEACAM21, CEBPA, CIITA, CLEC10A, CLEC12A, CLEC4D, CLEC4E, CLEC6A, CLEC7A, CLECL1, CLNK, CMKLR1, CORO1A, CPA5, CR1L, CRTAM, CST7, CTSS, CTSW, CXCL10, CXCL11, CXCL13, CXCL9, CXCR3, CXCR6, CYBB, CYTIP, DAPP1, DBH, DENND1C, DENND2D, DNAJC5B, DOCK2, DOK2, DPEP2, DTHD1, EBI3, ECEL1, EOMES, EPSTI1, ETV7, EVI2B, EXOC3L4, FASLG, FCER1G, FCGR1A, FCGR3A, FCRL3, FCRL6, FFAR4, FGD2, FGL2, FGR, FLT3, FMNL1, FRMPD3, FXYD2, FYB1, GADD45G, GATA3, GBP1, GBP2, GBP4, GBP5, GFI1, GGTA1, GIMAP1, GIMAP1-GIMAP5, GIMAP4, GIMAP5, GIMAP6, GIMAP7, GMFG, GNGT2, GNLY, GPR132, GPR141, GPR171, GPR174, GPR18, GPR31, GPR65, GTSF1L, GZMA, GZMB, GZMH, GZMK, GZMM, HAVCR1, HAVCR2, HCK, HCLS1, HCST, HEATR9, HK3, HLA-B, HLA-DMA, HLA-DMB, HLA-DOA, HLA-DOB, HLA-DPA1, HLA-DPB1, HLA-DQA1, HLA-DQA2, HLA-DQB1, HLA-DQB2, HLA-DRA, HLA-DRB1, HLA-DRB5, HLA-F, HSH2D, HTRA4, ICOS, IDO1, IDO2, IFNG, IGSF6, IKZF1, IKZF3, IL10RA, IL12RB1, IL15, IL18, IL18BP, IL18RAP, IL21R, IL27, IL2RB, IL2RG, IL32, IL4I1, INPP5D, INSL3, IPCEF1, IRF1, IRF8, ITGAD, ITGAL, ITGB2, ITGB7, ITK, JAKMIP1, JAML, JCHAIN, KCNA3, KCNMA1, KIR2DL1, KIR2DL3, KIR2DL4, KIR3DL1, KIR3DL2, KLHDC7B, KLRB1, KLRC1, KLRC2, KLRC4, KLRC4-KLRK1, KLRD1, KLRK1, LAG3, LAIR1, LAPTM5, LAX1, LCK, LCP1, LGALS2, LGALS9, LILRB1, LILRB2, LILRB3, LILRB4, LILRB5, LIME1, LIPM, LSP1, LST1, LTA, LTB, LY75, LY86, LY9, MAP4K1, MEI1, MPEG1, MS4A6A, MYO1F, MYO1G, MZB1, NCF1, NCKAP1L, NCR1, NEURL3, NFAM1, NKG7, NLRP6, NOD2, NUGGC, OASL, OR2I1, P2RY10, P2RY13, P2RY8, PARP15, PARVG, PATL2, PCED1B, PDCD1, PDCD1LG2, PIK3AP1, PLA2G2D, PLAAT4, PLCH2, PLEK, PPP1R16B, PRAM1, PRF1, PRKCB, PRKCQ, PSTPIP1, PSTPIP2, PTAFR, PTPN22, PTPN6, PTPN7, PTPRC, PTPRCAP, PVRIG, PYHIN1, RAB37, RAC2, RASAL3, RASGEF1A, RASGRP1, RASSF5, RCSD1, RGL4, RHOH, RTP5, S1PR4, SAMD3, SAMSN1, SASH3, SCIMP, SECTM1, SELPLG, SEPTIN1, SERPINA1, SERPING1, SH2D1A, SIGLEC1, SIGLEC10, SIGLEC11, SIGLEC7, SIGLEC8, SIRPB2, SIRPD, SIRPG, SIT1, SLA, SLA2, SLAMF1, SLAMF6, SLAMF7, SLAMF8, SLC12A3, SLC15A3, SLC27A2, SLFN12L, SMIM43, SMTNL1, SNX20, SOCS1, SOWAHD, SP140, SPI1, SPN, SPOCK2, SSTR3, STAT4, SUSD3, TAGAP, TBC1D10C, TBX21, TESPA1, TFEC, THEMIS, TIFAB, TIGIT, TIPE2, TLR7, TLR8, TMC8, TMEM150B, TMEM156, TMEM176B, TMPRSS3, TNF, TNFRSF17, TNFRSF18, TNFRSF9, TNFSF13B, TNFSF14, TNFSF8, TNIP3, TOGARAM2, TOX, TOX2, TRAF3IP3, TRAT1, TRIM22, TSHR, TSPAN32, TTC16, TTC24, TYROBP, UBASH3A, UBD, UTS2, VAV1, VNN2, VSIG4, WAS, WDFY4, XAF1, XCL1, XCL2, XCR1, XIRP1, ZAP70, ZBED2, ZBP1, ZBTB32, ZC3H12D, ZNF683, ZNF80, ZNF831
Column: 41598_2025_22377_MOESM4_ESM.xlsx-Supplementary_table_1-Unnamed_1

Genes (112): ABI3, APBB1IP, ARHGAP30, ARHGAP9, BCL11B, BIN2, CCDC88C, CCL3, CCL4, CCL4L2, CCL5, CD2, CD247, CD27, CD37, CD3D, CD3E, CD3G, CD48, CD52, CD53, CD6, CD69, CD7, CD8A, CD8B, CD96, CORO1A, CRTAM, CST7, CTSW, CYTIP, DENND2D, DOK2, EVI2B, FCER1G, FCGR3A, FCRL6, FMNL1, FYB1, GIMAP1, GIMAP4, GIMAP7, GMFG, GNLY, GPR65, GZMA, GZMB, GZMH, GZMK, GZMM, HCLS1, HCST, HLA-B, HLA-DRA, HLA-F, IFNG, IKZF1, IKZF3, IL10RA, IL2RB, IL2RG, IL32, IRF1, ITGAL, ITGB2, ITGB7, JAML, KIR2DL1, KLRB1, KLRD1, LAG3, LAPTM5, LCK, LCP1, LSP1, LTB, MYO1F, MYO1G, NKG7, OASL, PLEK, PRF1, PTPN22, PTPN7, PTPRC, PYHIN1, RAC2, RASAL3, RASSF5, RHOH, SAMD3, SAMSN1, SASH3, SELPLG, SERPING1, SH2D1A, SIT1, SLA, SOCS1, SPN, SPOCK2, TAGAP, TBC1D10C, TBX21, TIGIT, TNF, TRAF3IP3, TRIM22, TYROBP, XCL2, ZAP70
Column: 41598_2025_22377_MOESM5_ESM.xlsx-Supplementary_table_2-Supplementary_table_2_Significance_information_of_112_intersection_genes

Paper: PMC12572137
